Paper: PMC3894236
Source: Rummagene, which extracts columns of genes from supplementary tables. Genes are given as human symbols even where the study used another organism, and not in the table's order.

Column: jkst-2-e24935.nxml--Cytokine
Caption: receptor to mediate signals of several ligands including LIF, CNTF, CT-1, OSM, and CLC-1 (**Table 1**)  Table 1. Summary of IL-6-type cytokines and their receptor complexesα-receptorIL-6IL-11IL-27LIFCNTFCT-1OSMCLC-1
Genes (7): CNTF, CTF1, IL11, IL27, IL6, LIF, OSM
